Paper: PMC13814569
Gene lists read by software from the paper's tables and supplementary files (Rummagene). Names were converted to human gene symbols, whatever the organism studied; row order is not kept.

Column: v1.xml-Table_2-Gene_name
Genes (6): IL10, IL13, IL4, LYZ, MUC2, TJP1
